Gene lists read by software from the paper's tables and supplementary files (Rummagene). Names were converted to human gene symbols, whatever the organism studied; row order is not kept.

Genes (5): TIMP1, CCL2, MMP3, TNFAIP6, IL6
Column: pone.0309677.s012.docx-0-Target

Paper: PMC11573211
